Paper: PMC8514597
Gene lists read by software from the paper's tables and supplementary files (Rummagene). Names were converted to human gene symbols, whatever the organism studied; row order is not kept.

Column: 41598_2021_99207_MOESM1_ESM.xlsx-Midday_Mass_Spectrometry_Data-Gene_Name
Caption: GFP antibody (n = 3 retinas, collected at midday). Utilizing a previously established CoIP-MS pipeline2**1**  Supplementary Information 1
Genes (64): BMAL1 TRAF3 DCTN2 CTNNB1 CTNND2 NDEL1 RPL26L1 LZTS3 RPS3A DYNC1LI2 FBXO41 NOP56 APC APC2 PRPF38B HMGB2 PER2 RPL3 PRX RPL36A RPL6 SYNE1 RPS16 PER3 PSPC1 ACTR1A CTNNA2 MORC3 PLEKHA6 ZNF609 HMGB3 CCSER2 PKP4 RPL4 DCTN1 RPL8 MAP7D1 BMAL2 ZNF618 CSNK1E IPO7 RPS6 COXFA4 KIAA1549L RPL7A SORBS2 FAM184A KPNB1 STAU1 DCTN3 CAMSAP1 NPAS2 CLOCK CRY2 SRRM1 RPL10A CWC25 UTP11 CRY1 RPLP2 CTNNA1 CSNK1D ARVCF FBXL3

Column: 41598_2021_99207_MOESM3_ESM.xlsx-Midnight_Mass_Spectrometry_Data-Gene_Name
Caption: 87 putative interactors, with clCRY2a/b ranked fifth based on abundance (Fig. S5A, Supplementary Tables **S3**)  Supplementary Information 3
Genes (84): MORC3 SRCIN1 PER3 CRY2 APC CWF19L2 RPL9 SEPTIN7 SF3A2 PLEKHA5 PLEKHA6 KPNB1 AP2M1 RPL34 RPL32 WDR47 PDIA6 USP9X PSMA7 ILF3 KIF2A CTNNA2 PDIA5 PURA DYNC1I1 KLHL3 HNRNPR DCTN2 AP2A2 RPL15 VSNL1 DCTN1 DYNC1LI2 DNM3 CLOCK AP3D1 H1-10 STAU2 FAM120A BASP1 RUVBL1 TPM3 RPS3A SPTBN1 DNAJC27 RBM4B IPO7 DCTN3 RBBP4 CAPZB PRX MAP7D2 RPL7 EML1 HNRNPM CCT4 HTRA1 APC2 CAVIN1 RPL35A RPL8 BMAL1 CAVIN2 AP3S2 ACTN4 CSNK1E MYH9 FAM184A CRY1 RPL3 DYNC1I2 PER2 HSPD1 RPL27 CAPZA2 RPL24 RPL4 CAMK2G NOP56 RPL21 CTNNA1 ARHGAP32 FBXL3 RPL6
